Paper: PMC8108288
Source: Rummagene, which extracts columns of genes from supplementary tables. Genes are given as human symbols even where the study used another organism, and not in the table's order.

Column: gutjnl-2020-321731supp005.xlsx-LPS_stimulation-gene_symbol
Genes (51): ABHD17C, ADAMDEC1, CA12, CCL22, CCL3, CCL3L3, CCL4, CCL4L1, CD14, CD163, CD300E, CD80, CEMIP, CLEC4D, CLEC5A, CSF2, CXCL10, CXCL11, CXCL13, CXCL9, CYP3A5, DAB2, F3, FAM20A, GBP1, GBP4, GBP5, IFNG, IL12B, IL19, IL1A, IL23A, IL24, IL36G, INHBA, ITGAV, LRP1, MCEMP1, MUCL1, NLRC4, S100A12, SERPINB3, SERPINB4, SH3PXD2B, SLC16A10, SMPDL3A, TFPI2, TM4SF1, TNF, TNFRSF21, VCAN

Column: gutjnl-2020-321731supp005.xlsx-L18MDP_stimulation-gene_symbol
Genes (7): CD163, CEMIP, IL19, IL23A, IL36G, MUCL1, VCAN

Column: gutjnl-2020-321731supp005.xlsx-anti-CD3_anti-CD28_stimulation-gene_symbol
Genes (5): CD163, IFNG, IL1A, IL6, VCAN

Column: gutjnl-2020-321731supp015.xlsx-cohort_predictions-Unnamed_1
Genes (37): ARHGAP10, CCR7, CD14, CD40, CDK5RAP2, CLEC5A, CSF1, CSF2, CSF3, CXCL1, CXCL2, CXCL3, DPYSL3, FCER2, FCGR2B, FPR3, GBP1, IL1A, IL1B, IL1RN, IL23A, IL24, IL3RA, IL6, INHBA, LAMP3, LPL, MMP9, OSM, PCID2, PIM2, PLEK, PTGS2, QPCT, SPP1, TNFRSF4, TNFSF14

Column: gutjnl-2020-321731supp004.xlsx-LPS_stimulation-gene_symbol
Genes (406): A2M, ABCA1, ABCC3, ABHD17C, ACOD1, ACSL1, ACSL4, ACSL5, ADAM19, ADAM9, ADAMDEC1, ADAP2, ADGRE1, AIF1, AK4, ALCAM, ALOX5, ANKRD22, ANPEP, ANXA1, APLP2, AQP9, ARHGAP18, ATP13A3, B4GALT5, BCAT1, BCL2A1, BCL6, BMAL2, BST2, C1QTNF1, C1orf162, C2CD4B, C5AR1, CA12, CAMK1, CASP5, CCDC88A, CCL1, CCL18, CCL19, CCL20, CCL24, CCL3, CCL3L3, CCL4, CCL4L1, CCL8, CCR1, CCR2, CD101, CD14, CD163, CD274, CD300E, CD300LB, CD36, CD38, CD52, CD69, CD80, CD84, CD86, CD9, CD93, CEMIP, CES1, CFB, CLEC5A, CLEC7A, CLMN, CMPK2, COXFA4L3, CPM, CSF1R, CSF2, CSF3, CTSD, CTSH, CTSL, CXCL1, CXCL10, CXCL11, CXCL13, CXCL16, CXCL2, CXCL3, CXCL5, CXCL6, CXCL8, CXCL9, CYBB, CYP1B1, CYP3A5, DDX60, DDX60L, DHRS9, DHX58, DOCK5, DRAM1, DTX3L, DUSP4, DUSP5, DUSP6, EBF1, EBI3, EDN1, EIF2AK2, ELL2, ELOVL7, ENG, EPSTI1, ETS2, F3, FABP4, FABP5, FAM20A, FAS, FBP1, FCGR2B, FCGR2C, FCGR3A, FCGR3B, FCN1, FERMT2, FFAR2, FGD4, FGL2, FLT1, FMNL2, FN1, FNIP2, FOS, FPR2, FPR3, FSD1L, FUCA1, G0S2, GAPT, GAS7, GASK1B, GBP1, GBP2, GBP3, GBP4, GBP5, GBP7, GCH1, GJB2, GK, GK5, GLIPR1, GLUL, GPNMB, GPR84, GRAMD1A, GRK3, GZMB, HAPLN3, HBEGF, HCAR2, HCAR3, HCK, HERC5, HERC6, HEXB, HEY1, HS3ST3B1, HTRA1, ICAM1, IDO1, IFI30, IFI35, IFI44, IFI44L, IFI6, IFIH1, IFIT1, IFIT2, IFIT3, IFIT5, IFITM1, IFITM2, IFITM3, IFNG, IFNGR1, IL10, IL12B, IL12RB2, IL13RA1, IL15RA, IL19, IL1A, IL1B, IL1R1, IL1R2, IL1RN, IL23A, IL24, IL2RA, IL36G, IL6, INHBA, IRAK2, IRF1, ITGAE, ITGB8, JAML, KANK1, KCNJ15, KCNJ2, KCTD12, KLRF1, KREMEN1, LAMP3, LAP3, LGMN, LILRA3, LIMK2, LPCAT2, LPL, LRIT2, LRP1, LRRK2, LTA4H, LYZ, MAFB, MAP1LC3A, MAP3K20, MARCKS, MCOLN2, MERTK, MET, MGST1, MILR1, MITF, MMP1, MMP10, MMP14, MMP3, MNDA, MPEG1, MPP1, MPZL1, MS4A14, MSR1, MT1A, MT1B, MT1E, MT1F, MT1G, MT1H, MT1HL1, MT1M, MT1X, MT2A, MTF1, MUCL1, MX1, MX2, MYO1B, MYO1F, MYOF, NAIP, NAMPT, NBN, NCEH1, NCF2, NDP, NEFH, NFKB1, NFKBIA, NFKBIZ, NFXL1, NLRC4, NLRP3, NMI, NPC2, NPL, NR4A3, NRP2, OAS1, OAS2, OAS3, OASL, OLR1, OR56B1, PAPSS2, PARP12, PARP14, PARP9, PDE4B, PDK4, PECAM1, PFKFB3, PGAP1, PHLDA1, PI3, PIK3AP1, PIM2, PLA2G4A, PLAC8, PLAUR, PLD1, PLIN2, PLSCR1, PLXDC2, PMAIP1, PNPT1, PSAP, PTGES, PTGS2, RCBTB2, RGS1, RHOU, RIGI, RIN2, RIPK2, RNASE1, RNASE6, RNF130, RNF144B, RNF213, RSAD2, RTP4, S100A12, S100A4, S100A9, SAMD9, SAMD9L, SAMSN1, SDC2, SEMA6B, SERPINA1, SERPINB2, SERPINB3, SERPINB4, SERPINB7, SERPINB9, SGPP2, SH3PXD2B, SIGLEC14, SLAMF1, SLAMF7, SLC16A6, SLC1A3, SLC25A37, SLC37A2, SLC39A8, SLC41A2, SLC7A5, SLC7A7, SLC8A1, SLCO4A1, SMPDL3A, SNX30, SNX9, SOCS1, SOCS3, SOD2, SORL1, SORT1, SOX5, SP110, SPATS2L, ST14, STAB1, STAT1, STAT2, STK38L, STOM, STRIP2, SULF2, TAP1, TBXAS1, TFPI2, TFRC, TGFBI, THBS1, TIAM2, TIMP2, TLR6, TM4SF1, TMEM170B, TNF, TNFAIP2, TNFAIP6, TNFRSF1B, TNFRSF21, TNFRSF9, TNFSF10, TNFSF15, TNIP1, TNIP3, TNS1, TRAF3IP2, TREM1, TRIM22, TXN, TYROBP, USP18, VCAN, VMO1, WARS1, XAF1, ZNF385A

Column: gutjnl-2020-321731supp004.xlsx-L18MDP_stimulation-gene_symbol
Genes (205): A2M, ABCA1, ABHD17C, ACOD1, ACSL1, ADAP2, ADGRE3, AIF1, ALCAM, ARHGAP18, ATP13A3, BCAT1, BCL2A1, C1QTNF1, C1orf162, C3, CA12, CCL1, CCL20, CCL22, CCL24, CCL3, CCL3L3, CCL4, CCL4L1, CCR1, CCR2, CCR3, CCR5, CD101, CD163, CD274, CD36, CD80, CD84, CD9, CD93, CEMIP, CLEC4E, CLEC7A, COXFA4L3, CSF1R, CSF3, CTSL, CXCL1, CXCL13, CXCL2, CXCL3, CXCL5, CXCL6, CXCL8, CYP3A5, DHRS9, DRAM1, DUSP4, DUSP6, ELL2, EREG, ETS2, F3, FABP4, FABP5, FBP1, FCGR2B, FCGR3A, FCGR3B, FCN1, FERMT2, FGF2, FGL2, FLT1, FN1, FNIP2, FOS, FPR2, FPR3, FSD1L, FUCA1, G0S2, GAPT, GAS7, GASK1B, GCH1, GK, GLUL, GPNMB, GPR84, HBEGF, HCAR3, HEY1, HS3ST3B1, ICAM1, IDO1, IL10, IL19, IL1A, IL1B, IL1R2, IL1RN, IL23A, IL24, IL2RA, IL36G, IL6, INHBA, IRAK2, ITGB8, KCTD12, KMO, KREMEN1, LGMN, LPCAT2, LRIT2, LRP1, LTA4H, LYZ, MAFB, MARCKS, MCEMP1, MERTK, MET, MMP1, MMP10, MMP14, MNDA, MPEG1, MPZL1, MSR1, MT1A, MT1B, MT1E, MT1F, MT1G, MT1H, MT1HL1, MT1M, MT1X, MT2A, MTF1, MUCL1, MYOF, NAIP, NAMPT, NCEH1, NDP, NFKBIA, NFKBIZ, NFXL1, NPL, NT5E, OSM, PAPSS2, PDK4, PDPN, PECAM1, PFKFB3, PI3, PLAUR, PLD1, PLXDC2, PMP22, PTGES, PTGS2, RCBTB2, RGL1, RGS1, RIPK2, RNASE1, RNASE6, RNF144B, S100A9, S1PR3, SAMHD1, SCG5, SERPINA1, SERPINB2, SERPINB7, SERPINB9, SH3PXD2B, SLC16A10, SLC25A37, SLC37A2, SLC41A2, SLC7A11, SLC7A5, SLC7A7, SLC8A1, SMPDL3A, SNX9, SOCS3, SOD2, SOX4, SOX5, SRGAP1, STAB1, TFPI2, TGFBI, TNFAIP6, TNFSF15, TNIP1, TNIP3, TREM1, TXN, VCAN, ZNF697

Column: gutjnl-2020-321731supp004.xlsx-anti-CD3_anti-CD28_stimulation-gene_symbol
Genes (341): ACOD1, ACSL1, ACSL5, ADAM19, ADAMDEC1, AK4, ANKRD22, AOAH, APOL1, APOL2, APOL3, ARHGAP31, B4GALT5, BCL2, BCL2A1, BCL2L1, BHLHE40, BMAL2, BST2, C1QBP, CASP5, CCL18, CCL2, CCL20, CCL22, CCL3, CCL3L3, CCL4, CCL4L1, CCL7, CCL8, CCND2, CCT3, CCT5, CD14, CD163, CD209, CD274, CD300E, CD36, CD38, CD40, CD40LG, CD52, CD69, CD74, CD80, CD83, CD9, CDK6, CEACAM1, CES1, CISH, CKS2, CLMN, CMPK2, COXFA4L3, CSF1, CSF1R, CSF2, CSF2RB, CSF3, CTSH, CTSL, CXCL1, CXCL10, CXCL11, CXCL2, CXCL3, CXCL5, CXCL6, CXCL8, CXCL9, CYCS, CYP51A1, DDX21, DDX60, DNAJA1, DPEP2, DPP4, DRAM1, DTX3L, DUSP4, DUSP5, EDN1, EGR2, EIF2AK2, EMP1, ENG, EPSTI1, EREG, ETS2, ETV7, F3, FABP4, FAS, FCER2, FCGR1A, FCMR, FCN1, FGFBP2, FLT1, FMNL2, FN1, FNIP2, FOS, FOXP3, FPR2, FPR3, FRMD4B, FURIN, G0S2, GADD45B, GAPT, GASK1B, GBP1, GBP2, GBP3, GBP4, GBP5, GBP6, GBP7, GCH1, GCNT4, GLIPR1, GPR171, GPR84, GZMA, GZMB, HAPLN3, HBEGF, HCAR2, HCAR3, HLA-DPA1, HLA-DQA1, HLA-DQA2, HLA-DQB1, HLA-DRA, HLA-DRB1, HLA-DRB3, HLA-DRB4, HMGCS1, HSP90AA1, HSP90AB1, HSPA8, HSPH1, ICAM1, IDO1, IFI35, IFI44, IFI44L, IFI6, IFIH1, IFIT2, IFIT3, IFNG, IGSF6, IL12RB2, IL15, IL15RA, IL17A, IL17F, IL19, IL1A, IL1B, IL1RN, IL22, IL2RA, IL36G, IL3RA, IL5, IL6, IL9, INHBA, IRAK2, IRF1, IRF4, ITGAM, ITGB3, ITGB8, JAK2, JAML, KARS1, KCNJ2, KLF2, KLRF1, KMO, KREMEN1, KRT73, LAP3, LGMN, LIF, LIMK2, LIPN, LMNB1, LRIT2, LRP1, LRP12, LTA, LY9, LYZ, MB21D2, MERTK, MET, MMP1, MMP10, MMP14, MRC1, MS4A14, MSR1, MT1A, MT1B, MT1E, MT1F, MT1G, MT1H, MT1HL1, MT1M, MT1X, MT2A, MTHFD2, MTSS1, MUCL1, MX1, MYB, MYO1B, MYOF, NBN, NDFIP2, NFE2L3, NFKB1, NFKBIA, NFKBIZ, NFXL1, NME1, NME1-NME2, NOLC1, NRP2, NUDCD1, OAS2, OAS3, ODC1, OLR1, P2RX7, P2RY14, PAK1IP1, PARP12, PARP14, PARP9, PDCD1LG2, PDK4, PDSS1, PECAM1, PGAP1, PID1, PIM1, PLAUR, PLEK, PLSCR1, PLXDC2, PMAIP1, PPA1, PSAT1, PSMA2, PSMA3, PSMA6, PSMB3, PSMD14, PSME1, PSME2, PSTPIP2, PTAFR, PTGS2, RCBTB2, RGS1, RGS2, RIPK2, RNASE1, RNASE6, RSAD2, SAMD9L, SCG5, SDC4, SEMA7A, SERPINB2, SERPINB9, SERPING1, SLAMF1, SLAMF7, SLAMF8, SLC27A2, SLC41A2, SLC7A11, SLC7A5, SLC7A7, SNX10, SOCS1, SOCS2, SOCS3, SOD2, SORL1, SPP1, SPRED1, SQOR, STAB1, STAT1, STAT3, STIP1, STX11, SUCNR1, TAF4B, TAP1, TAP2, TCP11L2, TFRC, TGFBI, TGM2, THBS1, TIFA, TM4SF1, TNF, TNFAIP2, TNFAIP6, TNFRSF9, TNFSF10, TNFSF14, TNFSF15, TNIP3, TUBA1B, TXN, UBD, UBE2D1, VCAN, VNN2, VSIG1, WARS1, WDR12, XAF1, XCL1, XCL2, XYLT1
